Paper: PMC11887682
Source: Rummagene, which extracts columns of genes from supplementary tables. Genes are given as human symbols even where the study used another organism, and not in the table's order.

Column: MOL2-19-852-s004.pdf-1-Primer
Genes (6): CDC20, FOXM1, OLIG2, PROM1, SOX10, SOX9

Column: MOL2-19-852-s007.xlsx-KEGG_hsa04110_DEGs-Table_S4_Differentially_expressed_genes_DEGs_in_G144-p73KO_cells_and_BMT9_treated_cells_assigned_to_the_KEGG_database_Cell_Cycle_pathway
Genes (69): ANAPC11, ANAPC16, AURKB, BUB1, BUB1B, CCNB1, CCNB2, CCND2, CCND3, CDC20, CDC25A, CDC25B, CDC25C, CDC45, CDC6, CDC7, CDCA5, CDK6, CDKN1A, CDKN2A, CDT1, CHEK1, CHEK2, DBF4, DBF4B, E2F2, E2F4, E2F5, ESCO2, ESPL1, FBXO5, FZR1, GADD45B, HDAC1, KNL1, MAD2L1, MAD2L2, MCM2, MCM3, MCM4, MCM5, MCM6, MCM7, MYC, ORC1, ORC3, ORC5, ORC6, PCNA, PKMYT1, PLK1, PPP2R1A, PPP2R1B, PPP2R5B, PTTG1, RBL1, SGO1, SMAD3, SMC1A, TFDP2, TGFB1, TGFB2, TICRR, TRIP13, TTK, WEE1, YWHAE, YWHAH, YWHAZ

Column: MOL2-19-852-s007.xlsx-KEGG_hsa04110_DEGs-Unnamed_5; MOL2-19-852-s007.xlsx-KEGG_hsa04110_DEGs-Unnamed_9
Genes (60): ANAPC16, AURKB, BUB1, BUB1B, CCNA2, CCNB1, CCNB2, CCND1, CCND3, CCNE2, CDC20, CDC25A, CDC25C, CDC45, CDC6, CDC7, CDCA5, CDK1, CDK2, CDK4, CDKN1A, CDKN1B, CDKN2B, CDKN2C, CDT1, CHEK1, CHEK2, DBF4B, E2F1, E2F2, ESCO2, ESPL1, FBXO5, GADD45A, KNL1, MAD2L1, MCM2, MCM3, MCM4, MCM5, MCM6, MTBP, NDC80, ORC1, ORC6, PCNA, PKMYT1, PLK1, PPP2R1B, PPP2R5B, PTTG1, RBL1, SGO1, SKP2, SMAD2, TFDP1, TICRR, TRIP13, TTK, YWHAQ

Column: MOL2-19-852-s005.xlsx-Heatmaps_Cell_cycle_Stemness-Unnamed_1
Genes (194): APBB2, ASPM, ATAD5, AUNIP, AURKA, AURKB, BIRC5, BMP7, BRCA1, BRCA2, BRD7, BRINP1, BRINP2, BRINP3, BRIP1, BUB1, BUB1B, CALM1, CALM3, CCDC8, CCNB1, CCNB2, CCND3, CCNF, CDC20, CDC25A, CDC25C, CDC45, CDC6, CDC7, CDCA3, CDCA5, CDCA8, CDT1, CENPE, CENPF, CENPH, CENPK, CENPQ, CEP135, CEP72, CHAF1A, CHAF1B, CHEK1, CHEK2, CHTF18, CKAP2, CLSPN, CPAP, DBF4B, DDIAS, DPF1, DSCC1, DSN1, DTL, E2F2, EME1, ERCC6L, ESCO2, ESPL1, EXO1, FANCA, FANCD2, FANCI, FBXO5, FEN1, FIGNL1, FOXM1, GINS1, GINS3, GMNN, GPSM2, GTSE1, H2AX, HASPIN, HAUS6, HAUS8, HEPACAM, HJURP, HNRNPU, IQGAP3, KATNB1, KHDRBS1, KIF11, KIF14, KIF15, KIF18B, KIF22, KIF23, KIF2C, KIF4A, KIFC1, KNL1, KNTC1, LIG1, MAD2L1, MAPK4, MCM2, MCM3, MCM4, MCM5, MCM6, MCM8, MELK, MIS18A, MIS18BP1, MND1, MRE11, MYB, MYBL2, NASP, NCAPD2, NCAPD3, NCAPG, NCAPG2, NCAPH, NDC1, NHERF1, NUF2, ORC1, PBK, PCLAF, PCNA, PIMREG, PKMYT1, PLK1, PLK4, POLA1, POLE, PPP1R1C, PPP5C, PSMC3IP, PSME3, PTTG1, RACGAP1, RAD51, RAD51AP1, RAD54L, RASSF2, RBL1, RBM14, RCC1, RFWD3, RGCC, RMI2, RRM1, RRM2, SACK1D, SAPCD2, SEPTIN10, SEPTIN7, SEPTIN9, SFPQ, SGO1, SGO2, SKA1, SKA2, SKA3, SLC16A1, SLF1, SLX4, SMC2, SOX4, SPAG5, SPC24, SPC25, SRSF2, STIL, SUV39H1, TACC3, TBCD, TELO2, TERT, TGFA, TICRR, TIMELESS, TOP2A, TP73, TPX2, TRIP13, TTK, TTYH1, TUBA1B, TUBB2B, TUBB4B, UBE2C, UHRF1, VRK1, WDHD1, WDR62, WDR76, XRCC2, XRCC3, ZWINT

Column: MOL2-19-852-s005.xlsx-Heatmaps_Cell_cycle_Stemness-Unnamed_3
Genes (101): ABAT, ABCG2, AGT, ARHGAP11A, ARRDC3, ASPM, ATAD2, AURKA, BCAN, BIRC5, BRCA1, BUB1, BUB1B, CALM1, CCNB1, CCNB2, CDC20, CDC7, CENPF, CENPH, CENPK, CKAP2L, DHFR, DIAPH3, DLL1, DLL3, DTL, ELMO1, ESPL1, FANCI, FBXO5, FDFT1, FEN1, FOXM1, FXYD6, GINS2, GMNN, GPSM2, GRIA2, HAS2, HES6, IGFBP4, IGFBPL1, KIF11, KIF14, KIF15, KIF23, KIF2C, KIF4A, KNTC1, LAMB2, LGR5, LIG1, LRRN1, MAD2L1, MAGED1, MARCKS, MCM2, MCM3, MCM4, MCM6, MELK, MEST, MND1, NCAPG, NCAPH, NEU4, NUF2, NXPH1, OLIG1, OLIG2, PAICS, PBK, PCNA, PMP2, POLQ, PRIM1, PTPRZ1, PTTG1, PUS7, RACGAP1, RAD51, RAD51AP1, RBMX, RCC1, RRM2, SHD, SMC2, SOX10, SOX4, SOX6, TIMELESS, TM4SF1, TOP2A, TPX2, TRIP13, TTK, TWIST1, UBE2C, VEGFA, ZWINT
